Paper: PMC13522160
Source: Rummagene, which extracts columns of genes from supplementary tables. Genes are given as human symbols even where the study used another organism, and not in the table's order.

Column: v1.xml-Table_2-Items; v1.xml-Table_3-Item
Genes (9): C2, C7, C9, PLAC8, C12orf57, SUPT20H, C4A, C6, C3
